Paper: PMC9817303
Source: Rummagene, which extracts columns of genes from supplementary tables. Genes are given as human symbols even where the study used another organism, and not in the table's order.

Column: 13046_2022_2586_MOESM2_ESM.xlsx-Sheet1-Table_S3_Differential_peaks_within_mRNA_transcipts_between_NAT10_KO_and_the_control_cells
Caption: in stable NAT10 knockout and control AGS cells with independent biological replicates. RNA-seq revealed **2**  Additional file 2: Table S3. Differential peaks within mRNA transcipts between NAT10 KO and the control cells
Genes (680): ZNF146, CSNK1G2, EHD4, GNS, ZNF431, RIF1, FKBP9, UFL1, MAVS, PHC3, ZNF397, ZKSCAN1, RRP1B, MRPL2, ZNFX1, MYO15B, ZBTB1, DENND6A, NME4, LEPROT, NIPBL, TRMU, CORO1C, PCNX2, FUT8, CSNK1A1, PLEC, ACSBG1, SNTA1, ZNF121, UBL3, HSBP1, COL12A1, SERTAD2, KPNB1, SYNJ2, KPNA1, GOLGA3, FBLN2, SEC14L1, COA1, SIKE1, HGS, CRCP, FNBP4, DSP, TMEM101, ARID3A, FN3K, SLC7A6, DPM2, AKAP9, NBR1, ZMYM2, WDR33, ZNF830, OSMR, EEF1AKMT3, FBXO42, SNTB2, RBBP6, SNED1, GOLGB1, RNF34, YEATS2, EXOC8, ITGB8, TP53BP2, CCN2, PLK1, PPM1B, TACSTD2, TASOR2, ALG11, TOMM20, SLC20A1, HOXB6, TRIM13, CD151, GBF1, ITGB1, IBA57, CHPF2, PDZD8, PPP1R26, ARID2, PXDN, MSH6, RSRC2, RUVBL1, TMEM38B, SLC35E2B, SGPL1, NFE2L1, IDH3A, CAST, BMAL2, ZNF664, COG8, ACTR1A, RAPGEF1, AFAP1, PITPNB, FAXDC2, FURIN, FASTK, CSDE1, ZEB1, NIT2, ZNF37A, POLR2M, SUPT5H, SOX12, ANTXR1, ATP2B4, ZNF480, CTTN, ETV3, KIAA2013, UQCRB, LIMD1, FOXK2, SLC7A6OS, MC1R, ENG, PRR5-ARHGAP8, ARHGAP5, EVI5, ASB16, PDP2, MLLT6, PTPN1, CHSY1, UTP14C, SCAMP4, SEC22A, HNRNPU, FRAT1, NMD3, ZNF789, JUN, ANKRD12, STUB1, MAPK6, CNOT7, STRADA, TLE1, DMTN, AKAP12, RIMOC1, IRF2BPL, FBXO22, TMEM184C, RNF10, OTUD4, IGF2R, KMT2B, TRIO, LDLRAD3, IGFBP7, SAMD14, CAD, PAIP2, DDR1, ASPH, PAPPA, PHF3, CCND1, RPP14, KIAA1671, EEIG2, KLF4, POLR1A, DHX32, GIGYF1, AKIRIN1, SIK2, BICRAL, EIF4G1, GPRC5C, KLHDC4, SETBP1, BCL9L, PYCR1, GTPBP6, CEP350, NSD1, SLC25A27, FAM111B, THAP6, CMPK1, SFXN3, GNA12, RAB8A, TOM1L2, GPX3, GLE1, RAD23A, ST8SIA4, CCNL2, MPZL1, SGO2, EHD1, TUT7, PPM1D, MEF2A, SELENOM, RBM25, SETD2, BACE1, FGD6, HS2ST1, RPL10A, INSIG1, NFE2L3, PAQR3, DAXX, BIRC3, RC3H2, GLA, GLIPR1, THTPA, ARHGAP11A, SLC6A8, COQ5, CDC16, RMND5A, TMEM164, FLYWCH1, ZNF140, ATL2, MAPK8IP3, TCERG1, TRIM44, CFL2, RAC1, POGK, DDIT4, CD68, BLOC1S6, SMC4, DRG2, SLC31A1, ERC1, TMEM183A, CHERP, MRTFB, CELSR2, ERBIN, COX7C, SOCS4, CALD1, NISCH, PRXL2B, IRF2, KMT2D, HSP90AB1, TCF19, HSPB8, DDX24, CAND1, CUL5, PTBP2, JUNB, LIMS1, UFM1, TEAD1, SLC39A14, SERPINE1, RMND5B, BUD23, SLC2A6, ARID4A, AKT2, ZBTB37, TINAGL1, DYNC1H1, MAP1S, ATN1, GNAI2, MPRIP, MCL1, PPARD, MEPCE, MAZ, SEC62, DUSP10, EIF1B, ARL1, SVIL, PRKAB2, PDIA5, CLSPN, MCM4, TOR1A, CHP1, IGF1R, NFX1, KPNA2, CSPG4, ZNF33A, SCML1, FLII, AFTPH, PUF60, CAP1, SETX, VIM, AHDC1, TULP4, ACSL4, CD2BP2, ARID5B, NFAT5, DROSHA, ITGB4, LMNB2, JMY, AGAP1, SLC30A9, CHMP3, PLXNA3, ABHD2, MUC16, RTN4RL2, PLBD2, C19orf53, TTPAL, GDF11, SYNJ2BP, GTPBP4, MSL1, CLIC4, COL1A1, NUDT1, AKAP11, IRF2BP2, NFATC3, RNF4, PDIA4, TFRC, BCORL1, ZMIZ1, DAG1, TCIRG1, ADARB1, EIF4A2, CASP3, OSBPL2, VPS16, FSCN1, ZBTB38, SH3PXD2A, ESCO2, BCL2L2, CKAP4, BAZ2A, CTNNB1, KIRREL1, ATRX, CBFB, BMP2K, FKBP8, PRDM2, PLIN3, SYDE1, FBN1, NR2C2, TAOK1, TTC3, GNG12, MTCL1, ASXL1, RNF213, ARHGAP35, TMEM167B, ESRP2, RBM3, PROS1, MDM2, TBX3, SLC35E4, RALA, NDST1, PRRC2C, KCTD6, ARID1A, SNAPC5, HSPG2, PPT1, LARP1, B4GALT3, GAPDH, TNS3, TLCD3A, ACTR3, RTL8A, EVC, MCU, AP2M1, GPX8, PRR12, KNSTRN, DST, ZIC2, FOXC2, EXOC3, LRRC37B, ANKRD49, DESI2, CCN1, ZFP36, DNAJC25, IMPDH2, TMEM186, PRORP, FBXO11, IL6, CD83, LAPTM4B, VPS9D1, TRPS1, SHROOM3, TRAK1, CIAO1, ZNF205, MRPL42, TFAM, SLC44A1, LRRC8A, BMPR1A, PDP1, NRIP1, ANKLE2, MACF1, RNF170, GAA, ZNF326, IREB2, PDK2, SAMD9, ERCC5, JAGN1, SIGMAR1, MYL9, RAI14, BBX, PNRC2, CAVIN3, SMN1, RASSF8, KDELR3, ITPR2, SMC1A, KIF1C, UTP3, MIEN1, TAOK3, MBD6, UBE2G1, JMJD8, ANKRD11, GLG1, ABLIM1, TAF13, PGAP6, RBMS2, TRIM56, SLC71A1, PHLPP2, PTGFRN, QSER1, YAP1, MCFD2, MTDH, TIMM13, KPNA4, TGFBR2, DUSP16, TAOK2, PRDM1, WDR11, BRD2, MORC4, ZNF646, DSG2, ATF1, JOSD1, PRDM15, CLK3, SLC35H1, TTC19, NKIRAS2, CDK2AP2, ARL16, KRR1, ADGRA2, OLFM1, FAM193A, NACA, MIA3, SDCBP, HNRNPAB, TM9SF4, USP1, PPP1R18, EP400, IFNGR1, ATP13A3, PTCD3, PAICS, RAB10, PPFIA1, KMT2A, IKBIP, ANKMY1, HNRNPH2, WSB1, CCDC88A, PARVA, BIRC2, RPL7L1, CAPN1, NSRP1, CARMIL1, CYB5R1, KIAA0319, ZNF7, INO80E, IER2, CREBL2, SREK1, KIF20A, OXSR1, FEM1A, LITAF, RCN2, HS6ST1, PRR5, FAM20B, SLC12A2, ZNF652, PTPRU, SKIL, FOXC1, LMTK2, KLF16, USP22, TSC2, ENAH, PURB, OLFML2A, ADAM9, COMMD5, ASPM, SOX4, SLC71A2, CPAP, NKTR, TNRC6A, CREB3L3, NPM1, CLCN3, FIP1L1, FSTL3, TSPAN13, ATF4, LRRFIP1, ZMPSTE24, TAF15, PMEPA1, GCC1, EPCAM, PKM, LPP, UBXN2A, CORO1B, KRAS, EIF4G2, MGAT5, PRKCA, STRIP1, ABCC3, RSPRY1, TPM1, LSM14B, RNF24, ZMYND8, PSMD3, EFCAB14, MEX3D, TMEM14C, PPP6R2, UBC, NFIC, BCL9, TMEM70, SON, RSBN1, PPIL2, PRRC2A, E2F1, PTK2, LENG8, CAPZA1, GEMIN5, HIP1R, ARHGDIA, PARP10, MSANTD4, ZNF106, U2AF2, TOR4A, RPL27A, TMC5, POLR3D, PLCD3, FKBP10, FN1, H3C4, ARFGEF1, GPBP1, SERBP1, LOC122455342, ZNF621, CIZ1, HIF1A, PRICKLE3, ACLY, C9orf78, PURA, ADCY6, TNFAIP2, AMIGO2, IRS2, UQCR10, NUDT16, BCL2L13, TCF3, SETD7, MARCHF6, PAFAH1B1, ACTR2, AHSA1, HNRNPA3, PPP1R14B, PYURF, USP34, HCFC1, SEPTIN10, ATP1B2, SUPT6H, AHR, MAML1, MAML3, MCTP2, ADAMTS15, RPL18, SELENOT, ITGA11, SNX13, PCF11, ASB8, DTX3L, UNC13D, N4BP2L2, ARHGAP23, STK10, RNF113A, SH2B1, MLEC, KMT2C, TRAF4, ZBTB20, ILK, ZSCAN25, TET3, SLC35A4, DCTN5, CLSTN3

Column: 13046_2022_2586_MOESM2_ESM.xlsx-Sheet1-Unnamed_19
Genes (684): POLR3D, BLOC1S6, ADCY6, ZBTB38, PHC3, CYB5R1, UBC, ASB16, GPX8, MGAT5, PARVA, NKIRAS2, IDH3A, RNF113A, TNS3, FGD6, PTPN1, SNTB2, ZMYM2, RTL8A, CAPN1, RNF213, NSD1, MBD6, SLC35H1, HOXB6, NPM1, ZNF431, MCL1, SLC7A6, FKBP10, SNAPC5, MAP1S, ATN1, FBLN2, ENAH, DPM2, PRDM15, GNAI2, VPS16, PNRC2, IFNGR1, MRPL42, GPRC5C, CCN2, SGO2, SLC6A8, RRP1B, CKAP4, CASP3, QSER1, CDC16, PMEPA1, ANKMY1, AFAP1, MSL1, RPP14, GLG1, COL1A1, TASOR2, DAXX, PPM1B, VPS9D1, TOR1A, EIF4A2, ANKRD11, CHSY1, CIZ1, ATRX, SMC1A, TTPAL, STK10, PCF11, ATF1, MCTP2, EP400, PTCD3, FAM193A, AHR, RBMS2, IREB2, GLA, ZBTB1, NFATC3, EXOC8, CLSTN3, TRMU, CORO1C, FBXO42, YEATS2, PAFAH1B1, TGFBR2, PPP1R18, PGAP6, NFE2L3, USP34, NUDT1, TEAD1, KIAA1671, ARID5B, IGF1R, PRR12, RAB8A, BRD2, EFCAB14, MEX3D, RPL10A, PRXL2B, ZNF830, BCORL1, USP1, RNF24, COA1, TAF13, TPM1, TRIM13, ARL16, PAQR3, KIAA0319, DRG2, DUSP10, ZNF646, OSMR, GEMIN5, FSTL3, PCNX2, TNRC6A, WDR11, LSM14B, OTUD4, PDK2, AKT2, ZMPSTE24, NDST1, ZNF397, TP53BP2, PDP1, MT-ATP8, EIF4G2, PPP6R2, SYNJ2BP, UTP3, TM9SF4, SLC44A1, UQCR10, COG8, GPX3, ARID3A, PPM1D, PDIA5, TMEM70, CAVIN3, RBBP6, PRKAB2, ARHGAP11A, CCNL2, MLLT6, EEF1AKMT3, TLE1, CLIC4, STUB1, ZNF326, RAB10, MT-ATP6, RPL27A, RTN4RL2, CLK3, TMEM14C, PAICS, RALA, SYNJ2, ITPR2, DDIT4, HIP1R, FBXO11, ADGRA2, ESRP2, HS6ST1, TET3, PDIA4, SCML1, ASB8, SOX12, CMPK1, NISCH, MSANTD4, BIRC3, TMEM186, ANTXR1, CNOT7, HSPG2, EIF4G1, ZEB1, CSNK1A1, TLCD3A, TCF3, KCTD6, BUD23, MRTFB, MT-CYB, VIM, ATP1B2, CD68, TRIM56, AGAP1, DTX3L, ANKLE2, HNRNPAB, LITAF, PUF60, ZNF7, ACTR3, IMPDH2, TMEM183A, FOXK2, SERTAD2, IRF2, NFX1, TCIRG1, GAA, TFAM, CHMP3, NKTR, MDM2, POLR2M, EHD1, MACF1, ASPH, RNF34, HS2ST1, SLC35E2B, PURA, RSPRY1, GAPDH, AKIRIN1, SERPINE1, LRRC8A, DDX24, KMT2D, CREB3L3, JOSD1, RBM25, AKAP9, SEC22A, ZNF146, TOMM20, SLC31A1, ARFGEF1, ABCC3, ACTR1A, PPARD, MUC16, CAPZA1, WDR33, THAP6, PRKCA, E2F1, FLII, SETBP1, LPP, TCERG1, LAPTM4B, NUDT16, ESCO2, FAM20B, NFAT5, U2AF2, SLC35E4, NFIC, ITGA11, TRAK1, GNA12, TSC2, H3C4, ARHGAP5, KPNA1, CAP1, LENG8, CHERP, ACTR2, EVI5, EXOC3, GIGYF1, ZNF652, UFM1, PDP2, PRRC2B, PHF3, ADAM9, TINAGL1, ATF4, AHDC1, SON, SNTA1, KPNB1, EVC, LARP1, RMND5A, SEC14L1, GTPBP6, MYL9, PSMD3, SH2B1, BAZ2A, GLE1, NMD3, MAML3, IL6, SNED1, SERBP1, SH3PXD2A, KMT2A, OLFML2A, PLIN3, FN3K, ZNF621, SLC35A4, MIA3, SHROOM3, SOX4, UFL1, ZIC2, DHX32, PLEC, RASSF8, MC1R, SETD7, KIF1C, GBF1, TRIM44, DESI2, FKBP9, RAI14, PRICKLE3, TFRC, LEPROT, MAZ, ASPM, SEC62, GPBP1, TMEM38B, CORO1B, INSIG1, IRF2BPL, N4BP2L2, RAD23A, PPP1R26, SFXN3, MAPK8IP3, DDR1, CCN1, DNAJC25, MRPL2, AHSA1, PRORP, ARID2, ZMYND8, UBE2G1, TAOK3, SUPT5H, ZKSCAN1, IBA57, EPCAM, SLC71A2, NSRP1, PRDM2, CTTN, ERC1, HSP90AB1, STRADA, TOM1L2, ANKRD12, BBX, COMMD5, BICRAL, UBL3, ENG, MT-ND5, HGS, ALG11, CTNNB1, SIKE1, SMN1, YAP1, ETV3, CHPF2, C9orf78, SLC25A27, KPNA4, MYO15B, JMY, GOLGB1, ARHGDIA, COL12A1, COQ5, MSH6, GTPBP4, MLEC, INO80E, AMIGO2, MEF2A, RSBN1, TAOK1, SLC20A1, SAMD9, PRR5, ARID1A, IER2, CD151, FOXC2, HNRNPA3, MIEN1, BCL9L, JUNB, TRPS1, KLF16, KMT2B, SVIL, MAML1, AKAP11, SNX13, RAC1, TNFAIP2, ZFP36, ATL2, HSBP1, KIAA2013, UNC13D, GCC1, STRIP1, MAPK6, SLC12A2, ITGB4, BCL9, NBR1, ILK, MT-ND4, GOLGA3, KMT2C, ARHGAP23, ERBIN, NFE2L1, MCU, PKM, PLCD3, RPL18, SAMD14, CSPG4, ZNF106, TACSTD2, B4GALT3, TOR4A, CPAP, CAD, MT-ND6, LRRC37B, ABHD2, OLFM1, CFL2, ADAMTS15, GDF11, PARP10, KIRREL1, FSCN1, THTPA, UTP14C, ANKRD49, BMAL2, ADARB1, DMTN, CCDC88A, TULP4, HSPB8, PDZD8, TIMM13, CALD1, ZNFX1, FKBP8, ATP13A3, BCL2L2, CAST, PPP1R14B, FASTK, MTDH, PLBD2, TRAF4, KRAS, MEPCE, ZMIZ1, ZNF480, PURB, ITGB8, SELENOT, RMND5B, PHLPP2, KPNA2, RIMOC1, UQCRB, ASXL1, PTBP2, SMC4, RBM3, EIF1B, SGPL1, ACSL4, FBN1, POGK, KNSTRN, JAGN1, ARID4A, HCFC1, SLC71A1, LMTK2, RNF170, MPZL1, GLIPR1, ACLY, IGFBP7, CDK2AP2, BIRC2, CSNK1G2, RCN2, FRAT1, NACA, JUN, FURIN, EEIG2, CEP350, ZBTB37, HNRNPU, PRR5-ARHGAP8, CUL5, GNS, NME4, CHP1, SETX, ARHGAP35, IKBIP, MTCL1, CREBL2, FIP1L1, CBFB, KLF4, DENND6A, DSG2, TSPAN13, TTC19, PTGFRN, AFTPH, MORC4, CD83, DYNC1H1, AP2M1, ITGB1, LRRFIP1, NIT2, MCFD2, ZNF121, NRIP1, ZBTB20, ZNF664, KDELR3, PAPPA, SLC39A14, RNF10, PRDM1, NR2C2, KIF20A, PLK1, TMEM164, DSP, FOXC1, ZNF140, IRF2BP2, PPT1, TMC5, RIF1, SYDE1, TAOK2, SLC7A6OS, FBXO22, KLHDC4, SLC2A6, PPIL2, PRRC2C, TAF15, RPL7L1, PXDN, PTPRU, DCTN5, HIF1A, PAIP2, OXSR1, FLYWCH1, GNG12, TCF19, RAPGEF1, ATP2B4, ZNF37A, MPRIP, CLCN3, ACSBG1, HNRNPH2, RNF4, SETD2, LDLRAD3, CARMIL1, FAM111B, DUSP16, ARL1, TMEM101, TBX3, DST, BCL2L13, TTC3, SUPT6H, SELENOM, CD2BP2, ZNF789, DAG1, LIMS1, FNBP4, PTK2, KRR1, MAVS, MCM4, UBXN2A, ZSCAN25, BMPR1A, CELSR2, FEM1A, TUT7, RC3H2, TMEM184C, PYCR1, CIAO1, RSRC2, C19orf53, NIPBL, PPFIA1, EHD4, ZNF33A, WSB1, LIMD1, SREK1, COX7C, CSDE1, PYURF, PRRC2A, FUT8, JMJD8, SIGMAR1, BACE1, SLC30A9, DROSHA, OSBPL2, PITPNB, PLXNA3, FAXDC2, TRIO, TMEM167B, PROS1, AKAP12, RUVBL1, FN1, ABLIM1, CRCP, SDCBP, CAND1, POLR1A, SCAMP4, CLSPN, IRS2, USP22, SOCS4, BMP2K, IGF2R, CCND1, SKIL, SIK2, ERCC5, ST8SIA4, ZNF205, LMNB2

Column: 13046_2022_2586_MOESM1_ESM.docx-2-Gene
Caption: for HPLC–MS/MS, qRT–PCR assay and Western blot analyses, while 202 stomach adenocarcinoma tissues and **1**  Additional file 1: Fig. S1. Levels of multiple mRNA modifications and NAT10 expression in gastric cancer. Fig. S2. NAT10 ablation decreases ac4C modification level. Fig. S3. Depletion of NAT10 suppresses proliferation, growth and invasion and induces G2/M arrest of gastric cancer cells. Fig. S4. Immunohistochemistry analysis of NAT10 and Ki-67 levels in mouse tumors. Fig. S5. Characterization of downstream targets of NAT10 via RNA-seq and acRIP-seq assays. Fig. S6. Inhibition of NAT10 reduces MDM2 ac4C modification and MDM2 mRNA stability. Fig. S7. Verification of Hp infection by PCR analysis of Hp DNA. Fig. S8. Effect of Remodelin on gastric cell apoptosis. Fig. S9. Effect of Remodelin and HDM201 on body weight of mice. Fig. S10. Combinatorial effects of Remodelin and MDM2 inhibitors on the proliferation of p53-mutant GC cells. Table S1. Clinicopathological characteristics of TMA samples. Table S2. Correlation between clinicopathological parameters and NAT10 levels in 202 GC tissues (χ2-test). Table S4. Primers used for qRT-PCR
Genes (6): CDKN1A, NAT10, MDM2, BBC3, ACTB, GAPDH
